Paper: PMC13669187
Source: Rummagene, which extracts columns of genes from supplementary tables. Genes are given as human symbols even where the study used another organism, and not in the table's order.

Column: Table10.xlsx-kinases_pS95-Table_S10_Kinase_prediction_of_pS95_and_pS238_on_DGCR8_PhosphoSitePlus_v6_8_2; Table10.xlsx-kinases_pS238-Kinase
Genes (272): CDK1, BMPR1B, MAP3K2, DAPK1, WNK3, NUAK1, CHEK1, MARK1, MARK4, PRKCG, RIPK3, STK38L, MAPK8, ERN1, EIF2AK4, MINK1, ACVR2A, LATS1, TSSK2, PLK3, MAP3K1, CDK6, TTBK1, PRKCB, LRRK2, TSSK3, GSK3A, GCK, NIM1K, MAPK15, GSK3B, PLK1, AKT2, WNK4, PBK, CDK3, SBK1, MST1, GAK, NEK2, HIPK2, SIK3, CDC42BPA, CAMKK2, MAP3K11, PKN3, NLK, MAPK3, RPS6KA1, MOK, STK24, NEK1, MAPK11, CDK8, RPS6KA3, PRKDC, CDK14, MAP4K4, MAPK7, MAP2K1, TSSK1B, FAM20C, ACVR1, RPS6KA2, MAP3K15, HUNK, CDK5, GRK5, MOS, PAK5, MAP4K1, DYRK2, SGK3, RPS6KA6, HIPK3, PRKCA, STK32B, GRK2, DAPK3, NUAK2, CDK7, STK26, VRK1, NEK5, SLK, MKNK1, NEK4, WNK1, CAMK2D, GRK7, IRAK1, PIM3, CDK16, STK10, ACVR1C, MYLK4, NEK11, VRK2, TLK2, MAP2K2, MAP3K6, TSSK6, SGK1, PAK3, OSR1, MTOR, GRK3, MAP3K9, CDC42BPB, EIF2AK2, WNK2, PAK4, SMG1, TRPM6, CDC7, PKN2, MAP4K5, DYRK1A, AAK1, LATS2, AURKA, RPS6KA5, SIK2, DYRK4, DCLK2, PAK2, STK32C, DYRK3, PRKCD, PHKG2, MAP3K5, MYO3A, TBK1, PRKX, MAPKAPK5, CHUK, TGFBR1, PRKACA, GRK4, CAMK2B, SRPK2, ROCK1, CDKL1, NEK6, ACVR1B, PHKG1, CDK18, ATR, STK25, PIM1, CDK17, STK33, SNRK, MYLK3, BMPR2, MAP3K10, DSTYK, NEK9, RIPK4, MKNK2, ROCK2, BCKDK, BRAF, RAF1, BUB1, MAPK10, ATM, GRK6, MYLK2, RPS6KB2, PASK, CAMK2G, DAPK2, TP53RK, ULK3, TTK, CSNK2A1, MAPKAPK3, PLK4, MYO3B, RIPK2, RIPK1, BRSK1, NEK8, AKT1, TRPM7, PKN1, DCLK1, PRKCI, MAP3K21, MAK, CLK2, TTBK2, MAP2K5, TSSK4, NEK7, MELK, STK17A, STK3, RPS6KA4, BRSK2, CAMK2A, MARK2, IRAK4, MYLK, TLK1, PRKG2, MAP3K19, MARK3, MAPK1, CSNK2A2, PKD2, MAP3K20, CLK3, CAMK4, GRK1, MAPK9, CLK4, CDK9, UHMK1, STK11, CDKL2, TNIK, TGFBR2, PINK1, CDK12, CLK1, PRKCE, PDK1, BMPR1A, CDK19, IKBKB, MAPKAPK2, CDK15, BMP2K, CDK4, CDK13, TAOK2, AKT3, HIPK4, ULK2, IKBKE, CDK2, PLK2, ULK1, MAP3K3, SRPK3, NEK3, PRKG1, EIF2AK3, CDK10, ACVR2B, EIF2AK1, CDKL5, RPS6KB1, HIPK1, CILK1, HASPIN, PRKACB, PAK1, MASTL, PIM2, SRPK1, PKD1, PAK6, CAMK1D, CAMK1G, EEF2K, CAMKK1, DYRK1B, STK16, CHEK2

Column: Table10.xlsx-kinases_pS95-Unnamed_1; Table10.xlsx-kinases_pS238-Gene_Name
Genes (311): STK38, NUAK2, RPS6KA5, CLK2, RPS6KA1, WNK2, GSK3B, RPS6KA2, AURKA, NIM1K, NEK4, AKT1, CSNK1A1L, MAP3K14, CSNK1G2, ACVR1C, MAPK7, MTOR, STK24, NEK6, EIF2AK4, CDK10, ACVR1B, NEK11, PRKD3, BMPR2, MINK1, STK32B, CDKL1, MAPKAPK2, OXSR1, NEK8, FAM20C, ATR, PLK4, HIPK2, PRKD2, CDK17, SIK3, CDK1, VRK1, HIPK4, NEK7, TSSK1B, RIPK2, MAPK1, MYLK3, CDK18, HIPK1, ACVR1, PRKCQ, STK26, CSNK2A2, PRKCH, TTBK1, MAP3K19, NUAK1, MAP3K10, ROCK2, HIPK3, TAOK3, IKBKB, RPS6KA6, CDK4, AURKB, STK38L, STK32C, MARK4, STK39, PKN1, CDK9, STK25, CLK3, MAK, CDK6, LATS2, STK4, CSNK1G3, VRK2, GRK1, TAOK2, GRK5, UHMK1, PHKG2, DYRK3, WNK4, CDC42BPA, TSSK6, MAP3K9, CDK16, CAMK2B, CIT, CAMK4, PRKAA2, MAPK10, MAP3K12, SIK1, BUB1, CDK5, HUNK, AKT2, SGK3, SLK, TP53RK, MAP3K2, CSNK2A1, CDC42BPB, MAPKAPK5, EEF2K, PRKCZ, MAP3K6, MAPK13, MYO3B, STK33, STK16, CILK1, TBK1, WNK3, EIF2AK2, CHEK1, PRKACA, AKT3, RPS6KA3, MKNK1, BMPR1A, MAPK9, MASTL, DSTYK, CAMK2A, GAK, TRPM6, MAP3K11, MYLK2, CAMKK2, PAK3, TGFBR2, TAOK1, DCLK1, MAP2K5, PRKDC, CDK15, PHKG1, BRSK1, CSNK1A1, MAPKAPK3, MOK, STK17A, PRKACG, MAPK12, TNIK, MAPK14, NEK5, BCKDK, PKN3, MAPK3, MAP2K2, CDKL2, CAMK1G, TLK1, PDK1, MAP3K8, PRP4K, PIM1, MELK, WNK1, MARK2, PKN2, PRKX, PAK2, MAP4K2, SMG1, RPS6KB2, CDK3, MAP3K20, NEK3, PIM3, MAPK15, PIM2, RPS6KB1, IRAK1, PBK, DAPK2, MAP3K5, CDK19, ACVR2A, CAMKK1, MAP2K1, TSSK2, CDK8, IKBKE, CDK7, SRPK1, STK10, CLK1, PRKG1, RIPK3, TTBK2, DCLK2, ACVRL1, CSNK1G1, BRSK2, DYRK1B, PRKCE, EIF2AK3, STK3, CAMK2G, MAP4K1, PASK, DMPK, PRKCD, STK11, ROCK1, CSNK1E, PAK1, BRAF, AURKC, CDK13, SNRK, PRKD1, SRPK2, PLK2, PDPK1, SBK1, PRKCA, BMP2K, PRKACB, SGK1, CLK4, CDK12, MKNK2, CSNK1D, MOS, PRKCB, CAMK1D, PRKCG, MYLK4, PAK6, GSK3A, RIPK1, CAMK1, MARK3, PNCK, PINK1, TTK, GRK3, SIK2, MAPK8, PRKG2, ERN1, DYRK1A, CHEK2, PAK5, LATS1, MYLK, PAK4, GRK7, ACVR2B, TLK2, NEK2, ALPK1, DYRK4, GRK2, RPS6KA4, IRAK4, PLK3, GRK4, TSSK4, NEK9, CDKL5, ULK2, CDC7, RAF1, MAP4K3, MAP4K5, MAP3K15, ULK3, PLK1, PRKAA1, ATM, MAP4K4, CDK2, MAP3K1, HASPIN, CAMK2D, ERN2, MAP3K3, MARK1, BMPR1B, PDK4, DAPK3, GRK6, TRPM7, NEK1, MYO3A, AAK1, TGFBR1, MAPK11, CDK14, MAP3K21, SRPK3, ULK1, EIF2AK1, PRKCI, MAP3K7, NLK, TSSK3, DAPK1, RIPK4, DYRK2, LRRK2, CHUK
